Paper: PMC4800296
Gene lists read by software from the paper's tables and supplementary files (Rummagene). Names were converted to human gene symbols, whatever the organism studied; row order is not kept.

Column: bjc201625x1.xls-RTPCR_sensvsres_completeprimerd-Gene_name
Caption: Click here for additional data file
Genes (7): MAPK3, RPS6KB1, BCL2, MAPK1, RICTOR, HIF1A, MTOR
